Paper: PMC8417057
Gene lists read by software from the paper's tables and supplementary files (Rummagene). Names were converted to human gene symbols, whatever the organism studied; row order is not kept.

Column: Table_4.XLSX-correlation-table-fdr0_05_filte-Table_S4_mRNA_which_predicted_as_targets_and_negative_correlated_to_miRNA_in_adrenal_tissue
Caption: miR-26b-5p, miR-370-3p, and miR-19b-5p of bio-signature sets from the adrenal gland target 82 transcripts (**Supplementary Table 4**)  Click here for additional data file
Genes (66): AVPI1, MSN, PLXND1, ITPR3, PLEKHF1, ST6GALNAC4, SLC25A11, ELOVL1, DBNDD2, VPS18, TMUB2, KCNK12, TSPO, PCOLCE, CYB5R1, HYAL2, GYG2, SLC5A6, TADA2B, SEC61A1, ALCAM, TIMM17A, PEA15, TMEM184B, TBC1D13, MYD88, SLC6A6, TMEM127, GLYR1, SEC13, ABHD14A, PSMD8, SLC39A7, CYC1, ZDHHC9, ACOT7, PLOD1, STAT5B, AMPD2, PRMT1, PIAS4, USP5, DDOST, WFS1, ZDHHC18, MPP1, NMT1, H2AZ1, RRP1B, PLVAP, TBL3, RASL11B, FAM167B, SMOC2, YKT6, PIGU, ADCY4, SLC9D1, FLNA, FAM20C, TMEM120B, TK2, IL17RA, STOML2, DHDDS, MOGS

Column: Table_3.XLSX-correlation-table-fdr0_05_filte-Table_S3_mRNA_which_predicted_as_targets_and_negative_correlated_to_miRNA_in_hypothalamus_tissue
Caption: miR-125-1-5p, miR-24-1-5p, miR-191-5p, miR-188-5p, miR-132-5p, and miR-24-5p from hypothalamus target in total 1,290 transcripts (**Supplementary Table 3**)  Click here for additional data file
Genes (767): MVP, EXOC5, CHST12, FMOD, RFX2, FBXO31, GSTO1, GPRC5B, LTAP1, SALL1, SLC37A1, CD19, LRP10, ABLIM2, PIEZO1, DDN, GPR158, RECK, GRIK4, STK32C, ANKRD39, NFIX, SPNS1, DRC4, COPG2, OTUD5, RELN, EPHX3, POU2F1, AURKB, C2CD2, AASDH, TSTD2, EIF3F, RNF19B, CHRNG, SEC14L1, TRIP12, ILK, ADCY7, P4HTM, GK5, C2orf42, ERAL1, DDC, DDR1, GPAM, IDH3G, TACR3, RLF, FBXO39, CALM1, PI4KB, ATXN1, ACOX3, SPNS2, DCLK1, TMEM63C, RPRM, ATP6V1A, TSTD1, GPLD1, FRMPD3, C2orf72, CSDC2, TLN1, FMNL1, HSPB1, SETD1A, PPM1D, BRAP, MIB1, NECAP2, ARAP2, NYNRIN, LDLRAP1, TNPO3, TAL1, EXOSC1, CUL7, AGPAT3, IKZF4, IFFO1, DOCK1, PSENEN, HMGB3, PCIF1, RAB3GAP1, SYNRG, SLC38A7, ITPR1, COL5A1, CSK, ADAM28, GRTP1, HFM1, KIF21B, EXOC6, FBLL1, MYC, SLC38A9, ITFG1, FBXL18, STK25, SPHKAP, ATP8B4, RBP1, TIRAP, COX4I2, PUM2, GSG1L, KRTCAP2, C10orf105, PTTG1IP, LRFN4, CCDC14, RGP1, UBA7, DTYMK, GCKR, PIAS2, GNE, SLC24A2, COQ9, STRA6, BACH1, B3GALNT2, MFSD6, HAT1, CRTAC1, HES6, MTMR10, ACO1, NKTR, INTS3, CD47, RAP1GDS1, PRMT2IP, MRPL36, CMTM7, TBC1D22A, STOX1, ATP2C1, ETS2, ANKRD17, CNDP2, BAZ1B, MUL1, SLCO2A1, C7orf25, TMEM223, SCMH1, CABIN1, SMARCA5, PABPC1, ANGEL1, RAPGEF2, GRIK3, TGFB1, PIP5K1A, EFNB3, RAPGEF1, CCDC102A, CNOT3, MAGI1, NDUFA11, TLE3, EHHADH, ST18, RPS6KC1, LEMD3, KLF7, MAMLD1, NPR2, SNX29, CDK4, RTP1, GAB2, RC3H1, PPP1R9A, NEDD4L, CCDC6, HSPA5, TMEM184A, ITFG2, MYNN, LNPEP, PLEKHG5, SNX20, UBIAD1, RGS12, ROBO1, PPRC1, C5orf22, ATG14, MINK1, IPO8, SIX6, CTU2, MED12L, HAS1, NGEF, RTN4IP1, PIGU, GRIA2, PRDM16, SMU1, DISP2, ARHGEF12, POLR2B, C1QL3, MYSM1, IGDCC4, CTNS, SSR4, IFT140, MRPS34, MRPS26, RIGI, SLC3A2, PTPN23, C4A, CCDC50, APEX2, BCL9L, OTUD7B, HIPK4, RALGAPB, TTLL4, FMNL2, BSX, KCNK13, CECR2, CCDC106, ABCC3, TBC1D12, DOCK4, PFN1, MAP3K13, DDX46, PPTC7, MDH1, FBXO34, SRM, GRIN3A, C2CD4C, CSNK1D, ESR1, LRFN1, RSPRY1, GART, SLC22A17, CCND2, FOXK1, EXOSC6, ATAT1, SYT1, CHPF2, MKS1, MTCH1, KIAA1328, MAPK15, PGAP2, CMIP, SPG7, AAMP, DOK1, PEX5, ATP2A2, SIX3, DHX16, APOE, CYB5D2, MED25, NXN, KIF7, HMX2, SCP2, CPD, NCBP2, SPAG8, CLEC14A, COL1A2, P4HA2, CC2D2A, CTDSPL2, TBX1, IFIT2, SLC36A4, PSMC2, FMO5, ELK4, PUS1, CD37, SURF2, LRPAP1, DOK2, DDX56, SLC25A21, IKZF2, NTHL1, FES, RALY, POLG, KCNK3, KCNK16, PDGFD, C1QL2, RFXANK, DDI2, PML, IER5, CYTH2, FARP1, RNMT, MOGS, BMAL2, CAMKK2, PHF2, INPP5D, MAP3K3, AMMECR1, PURB, SRP54, COL11A2, ARL4D, RNF123, SLC1A5, ITGA7, STMN2, SETDB2, ACTR8, DMXL1, KIF3C, SENP2, CCDC93, FOXRED2, SORCS1, EIF1AD, SCCPDH, PNKD, MLC1, RBP4, SON, MCAT, PITX1, TOP3A, COG3, PRSS16, PARP12, PCYOX1, PLOD1, CSMD3, SRF, HAP1, STK24, STAT6, TAF5, NEURL2, MRC2, ASXL2, NBEAL2, SARNP, AMIGO3, HS3ST3B1, FAM171A2, TXNRD2, IRAK4, BNIP3L, KDM4B, HEATR1, ADCK5, DBN1, RNF217, ADCY5, LRCH3, IPO11, TMED3, APH1A, C2orf69, FGD2, SLC30A5, SMAD2, SOX5, RNPS1, NOL6, BAIAP3, PHKA1, MLST8, PIM3, MYD88, KLHDC9, GSDMB, FBXW10, FAM89A, MAP3K12, BTRC, PHIP, CPSF2, COL18A1, MEGF9, POLR1A, EHBP1L1, PIGK, PLXND1, ARHGAP4, SNCG, TJP1, UBL7, ANKRD46, CAD, ARL4C, G6PC3, PNKP, PPOX, ADARB1, MAD2L2, ALOX5, RAB9B, MDH2, MYBPH, CPPED1, SRXN1, ATXN10, THBD, DPP9, RSL24D1, BNIP2, PCSK9, SPTLC2, RASAL1, CNTN4, PNPT1, PRR14, EFNB1, PIGO, CPSF4, DOCK5, TRIB2, KIAA0513, GPR68, TNC, QKI, MAPDA, SCAMP2, CNOT10, HBB, PLCD3, MIDN, ABCA5, FMNL3, TAC3, IQCE, COG5, HBP1, AUTS2, GRIA4, KLHL9, AKAP6, NME3, CEP63, AP4M1, EEIG1, TNKS, ALDH16A1, AKAP10, TDP1, JMJD8, FAM53B, NUP210, RBM10, AP3D1, LRIG2, IL6R, SIL1, LIMCH1, DCAF7, ANKRD50, PLXNB1, IPO4, HSPA8, UGGT1, PIGS, LRRK1, C6orf89, PIK3IP1, KCNK2, SREBF2, POGLUT1, SLC7A7, MRPS7, SDCBP2, DCTN4, CCDC137, RRM1, NBAS, ATMIN, SERPINF1, FAM181B, POLD2, RRP12, SAMD4B, GPR155, ATF6, CYP2S1, RHPN2, FIG4, TULP3, LDB1, CNNM3, KCTD11, SLC25A38, AKT2, SHISA7, SH2B2, IFI30, TTC14, UBE2J2, PLP2, LRRC47, MPP2, EPB41L3, NEDD9, FGFR1OP2, HSD17B8, PPM1F, GPR176, DLGAP2, RAP1GAP2, TMEM184C, B4GALT1, PINK1, SERTAD3, PURA, HUNK, DTX1, SERPINB9, SLC10A3, NME5, GRIK5, PTPRF, SLC38A12, LRRC32, FGR, FERMT3, TARDBP, ATP1B2, SPI1, INTS15, UHMK1, PLOD3, SEMA4D, POLR3K, MAZ, GPR37L1, CTSH, METTL23, PLEKHF1, DYM, NDUFB5, GPR83, OSCP1, SAG, SYVN1, COPZ2, OMG, HEATR5B, ADAMTS13, RAB4A, SEL1L3, CAMTA1, GEMIN5, TUBGCP6, MESP1, EEF1D, CELSR1, MTUS1, TRMT6, NSUN5, MLXIP, FEM1B, THBS2, STK33, GSTZ1, NFE2L1, ITGAM, RC3H2, PDGFRA, CEBPB, BLTP3A, UBE2W, NEDD8, ADCYAP1R1, EIF2AK2, SNX8, LRWD1, CXXC1, E4F1, LRRTM3, GTF3C4, ARHGEF3, PLEKHM2, TMEM161A, ITGB2, TSC2, TMEM147, KBTBD8, PPARGC1A, CELSR3, FLRT3, BTBD3, TRMT112, IFI35, DDX51, RILP, RASD1, TWF2, TTC9, MAML3, E2F2, ABCG1, RFC1, TMCC3, CCDC71, ARL8A, EXOC4, CUEDC1, SFRP4, TMF1, ROCK2, ST3GAL1, AMBRA1, DLG2, SPON2, FADS2, SLC12A6, AKT1S1, PANK1, OASL, RNF40, AKAP11, PRICKLE2, NUP214, EPHA4, NTNG2, EGFR, KDM5C, CIZ1, ADAD2, GNL1, FCER1G, INPP4B, RIN3, SLC9D1, TRIM67, TBK1, TKTL2, TADA2B, DKC1, B4GALT6, PHF1, TNPO1, KIFC3, LSM10, LTBP2, IDUA, SFRP2, TTBK2, DIS3L2, SLC45A4, PELP1, SMPD4, LAMB2, LYPD5, ABCB8, SNUPN, ORAI1, MMP14, TNS3, CALY, SLC20A2, ECE1, BOLA1, GTPBP1, TEX264, DDX11, PHF21B, SURF6, COQ10B, PPP5C, MPZL3, MBOAT7, PLXNC1, TRPM6, FLYWCH1, HPCAL1, TBXAS1, ARX, DHDH, INPPL1, OPCML, AEBP2, GTF3C1, FRS2, TMEM222, HERC2, TRAPPC2L, TLCD1, GNL2, NPY1R, RGS9, CDH15, GMDS, SLC16A2, NSMCE1, DDOST, KIDINS220, SDR39U1, GOLGA1, STK35, SLC29A3, SEMA6D, FLII, NPEPL1, LIF, MED12, MED15, ADI1, PDP1, C19orf12, SH3D19, NUDT16L1, SENP5, GNL3, FGFR1, DCUN1D3, ING5, TXNDC5, TTC28, AP4E1, ARK2N, ABCC1, SLC25A1, CFLAR, SLC15A2, BPHL, RAI1, SNX21, KCNJ14, NKAP, BSDC1, FAM133B, CRTAP, SLC4A7, SALL3, ARHGAP32, EPS15, ANKRD27, NFIA, RPS9, PPME1, DECR2, ABHD12, SERAC1, TSR1, COPS2, SYNGAP1
